Paper: PMC8629903
Source: Rummagene, which extracts columns of genes from supplementary tables. Genes are given as human symbols even where the study used another organism, and not in the table's order.

Column: 10654_2021_759_MOESM2_ESM.xls-Table_S12-Table_S12_Differentially_methylated_regions_DMRs_associated_with_carotid_intima_media_thickess
Caption: Supplementary file2 (XLS 857 kb)
Genes (23): CMYA5, IRAG1, ZC3H12D, LRMDA, B4GALNT4, LTK, TCL1A, SLC52A3, FOXK2, ALOX12, GNMT, TRAF3, PTPRG, KIF19, MTHFSD, FCHO1, VARS1, MYO1G, ZNF518B, NFIX, MAP3K6, TAFA3, AHRR

Column: 10654_2021_759_MOESM2_ESM.xls-Table_S13-Unnamed_3
Caption: Supplementary file2 (XLS 857 kb)
Genes (248): GZMA, WDR26, CIITA, FUCA1, CCT5, GALT, UTP6, MAP3K20, LMNA, FIG4, VPS41, MAL, EGLN3, ALAS2, ABCD2, RASGRP1, STAM2, BOD1L1, SLC27A3, CD28, ARK2C, FANK1, DSC2, SH2D1B, PCNX1, PID1, SLC39A8, GCNT4, CLDND1, CA1, TLR7, CD3E, RIPOR1, KLRB1, PPM1A, NCF4, CCSER2, B4GALT5, BACH2, ADAMTS1, DYSF, MAPK14, RTKN2, TPP2, RGL1, TBL1XR1, EPB41L3, PTGDR, AGO2, PHOSPHO1, TRPC1, CD160, SLC4A1, GPR55, AK5, CD5, CLEC10A, CYP1B1, CTLA4, TLE1, RNF11, CD3G, LPAR3, NT5E, BIRC3, CD38, SH3RF1, MFAP1, IL2RB, TAB2, TNNT1, ASGR2, STAB1, HMOX1, DGKA, KIT, ZBED4, SH2D1A, CHD9, STXBP1, SLC44A1, NPC2, STT3B, RPAP3, CAMK4, SCML1, JAK2, MYOF, TBC1D15, PLCG2, ENO1, IL2RA, SLC4A10, ALDH1A1, MTSS1, PGAP1, PPP1CC, ANPEP, KLRD1, IL32, CHN2, NRG1, MTHFD2, TLE3, RHOC, PKM, KMT2A, L3MBTL4, SYT17, AGTPBP1, AQP3, FAXDC2, XKRX, CHI3L2, CD96, NAP1L4, NKG7, CLEC4D, ADORA3, GCH1, RNF24, CDK8, DGKG, EVI5, UVRAG, TP63, IGFBP4, ATP10D, LPAR6, LRRC8C, NRP1, BLVRB, IL10RA, ALDH2, CTTNBP2, LAT, INPP4B, PDE7B, THBS1, RNF139, PRRC2B, ITGAL, HLA-DMB, KCNQ5, NCKAP1L, ANK3, MCOLN2, TFRC, SASH1, ZNF318, CDC25B, LRRK1, SMURF2, ATP8B2, RRP1B, MB21D2, SORT1, EPHA4, FGL2, SORL1, GSE1, PRKCE, TMEM45B, SGPL1, TIMP1, SPTAN1, RCAN3, CD6, PTPRO, SCRN1, CCR4, TEP1, ABCB1, TRAT1, LIMK2, CPOX, GPR171, CX3CR1, PCTP, PCGF5, CST3, GPR34, NPDC1, GPR82, ITK, USP28, STX2, TTC39C, PIK3AP1, NCAM1, TRAF1, RORA, XPO6, IL7R, TRAK1, PRKCA, ADAM23, CNPY3, SRPK1, EIF2AK1, RUNX2, ABCB4, SIPA1L2, ADRB2, SPTLC2, FPR3, CPD, EEIG1, KLF4, CCND2, UBB, SPRED1, CDCA7L, GBP4, ICOS, MAP4K1, HNRNPLL, SEMA6B, GNPTAB, PYHIN1, SLC14A1, SLC4A7, HDAC9, TBC1D1, PLSCR1, VCAN, LRRN3, KCNA3, AGPAT5, CAPN2, GPR15, PATJ, CD200, PLAC8, SELENBP1, HELB, SPATA6, ENG, TESPA1, SESN1, ST3GAL5, KLRF1, GATA3, PI16, TCF7L2, ITGB7, SFXN1, ADGRG3
